Paper: PMC8739564
Source: Rummagene, which extracts columns of genes from supplementary tables. Genes are given as human symbols even where the study used another organism, and not in the table's order.

Column: mmc1.xlsx-Excel_Table_S13-Unnamed_3
Caption: Supplementary data 1
Genes (8): CAT, GSTP1, HMOX1, MPO, NQO1, PRKN, SNCA, SOD2
